Source: Rummagene, which extracts columns of genes from supplementary tables. Genes are given as human symbols even where the study used another organism, and not in the table's order.

Genes (5): CPT1A PDK4 PLIN2 ANGPTL4 VLDLR
Column: 12864_2015_Article_1969.nxml--Unnamed_0
Caption: (Bio-Rad). 36B4 was used as housekeeping gene. Primer sequences used are shown in Table **2**  Primer sequences used for qPCRName36B4ANGPTL4PLIN2PDK4CPT1AVLDLR

Paper: PMC4599789
